Paper: PMC13541185
Gene lists read by software from the paper's tables and supplementary files (Rummagene). Names were converted to human gene symbols, whatever the organism studied; row order is not kept.

Column: pone.0343484.s003.xlsx-Sheet1-Unnamed_3
Genes (383): ABCA10, ABCA13, ABCA6, ABCA9, ABCB10, ABCB9, ABLIM3, ADAMTS12, ADGRA1, ADSS1, ADSS2, AEBP1, AFAP1L1, AKT1, ALDH1A3, ALG11, ALPL, ANKMY2, ANKS1A, ANP32A, AOC2, AOC3, AP3S1, APCDD1, APOD, APP, ARFGEF3, ARHGAP44, ARHGEF19, ATG12, ATP5IF1, ATP6V1E1, ATP7B, ATP8A2, ATPAF1, AUTS2, BCAS3, BCKDHB, BCL2L13, BCL7A, BDH1, BECN1, BID, BMP6, BPIFB2, BPIFB6, BZW2, CA6, CACNA1C, CACNA2D4, CAMK2B, CAMTA1, CAPZA2, CASC3, CCDC117, CCDC148, CCDC172, CCDC27, CCDC60, CCDC62, CCDC70, CCNG1, CD5, CD6, CDH4, CDO1, CECR2, CEP104, CFAP20DC, CFAP251, CFAP99, CHADL, CHEK2, CNTD1, COA3, COMMD9, COPS5, CORO2B, CPLANE2, CPNE5, CSF3, CSPP1, CSRNP3, CTNNA1, CTSB, CWH43, CYP4B1, DAPL1, DCDC2, DCHS1, DCP1B, DDX1, DEFB136, DFFB, DKK4, DMXL2, DNAJB6, DNAJC8, DPP6, DPPA2, DPPA4, DPYSL3, DTNB, DYNC2I1, DYRK4, EFCAB14, EFCAB8, ELAC2, ELOVL4, EP300, EPC1, EPHA2, EPHA5, ESPNL, EVC2, EYA3, FAM114A2, FAM193A, FAT3, FBXO42, FBXW11, FDFT1, FGF6, FGFR1, FHIT, FOCAD, FTO, FYN, G6PC1, GABRG1, GALNT14, GASK1B, GATA4, GCK, GFRA1, GIMAP4, GIMAP5, GIMAP7, GLDN, GLT8D1, GNL3, GPX5, GRHL3, GRIA1, GRID1, GRIK3, GRIP1, GRM8, GSDMA, GSDMB, GSG1L, GSPT1, GTF2E2, HACD4, HDAC2, HEBP2, HERPUD2, HIP1R, HLF, HMGA2, HMMR, HMOX1, HS3ST5, HSCB, IGSF9B, IKBKB, IKZF3, ILK, IRAK3, ITIH1, ITIH3, ITIH4, KCNA10, KCNIP4, KCNU1, KCTD1, KIFAP3, KRT33A, KRT33B, KRT34, KRTAP9-1, L3MBTL2, LAMTOR5, LDLRAD3, LETM2, LIMCH1, LLPH, LMX1B, LNX1, LRBA, LRP1B, LRRC3C, LRRC4, LRRC47, LRRC72, LRRK1, LRTM2, MAD1L1, MAN1A2, MAP3K20, MAPRE1, MAT2B, MCM5, MCMDC2, MED24, MET, MICAL3, MITF, MMAA, MMD, MOXD1, MRM2, MSL1, MTCH1, MUSTN1, MVB12B, MYL7, MYRIP, NBAS, NCAM2, NEIL2, NEK4, NEK5, NEK6, NEUROD4, NIPAL3, NOX4, NPHP4, NR1D1, NSD3, NSUN6, NUDCD2, NUDT1, NUP133, NWD1, NXPE4, OCIAD1, OCIAD2, OR2A7, OR6C2, OR6C68, OR9K2, ORMDL3, OTUD1, OXCT1, PAH, PBRM1, PDE4B, PDE9A, PDIA4, PHKB, PI16, PIWIL2, PKP4, PLXNA4, POLB, POLD2, POLM, PPIL1, PPM1B, PPM1D, PPP1R42, PPP3CC, PRKACB, PRKN, PROK1, PRR5L, PSMD3, PSMD9, PSME3, PTAFR, RAB18, RAD51AP1, RAMP1, RAMP2, RANGAP1, RAP1GAP, RAPGEF4, RAPGEFL1, RASD2, RBPMS, RERE, REXO2, RGS16, RGSL1, RNASEL, RNF144B, RNF4, RPA2, RRM1, RRP8, RSL1D1, SAMD13, SCG3, SCIN, SCLY, SCUBE3, SCYL3, SESN2, SGK3, SH3BGRL2, SIN3B, SIVA1, SLC16A4, SLC16A7, SLC24A3, SLC37A1, SLC38A11, SLC39A14, SLC4A1, SLC4A8, SMAD1, SMIM1, SMPDL3B, SND1, SNX13, SNX8, SPATA19, SPCS1, SPOCK1, SPSB1, STIM1, STIMATE, STK10, STK32A, STK32B, STPG1, SULT1B1, SULT1E1, SUN3, SUN5, SZRD1, TAF10, TAF4, TANC1, TARS1, TCP11, TDRD3, TEF, TENM3, TEX38, THRA, TIMP3, TLN2, TMBIM4, TMEM131, TMEM144, TNC, TNFSF8, TNIP3, TOB2, TP73, TPP1, TSPAN11, TSPAN9, TTLL7, UBE2F, UBE3C, UPP1, URB2, USP48, UTS2, VDAC3, VEGFC, VIPR2, VOPP1, VPS25, VPS37B, VPS41, WIPF2, WNK4, XBP1, XKR8, YKT6, ZAP70, ZC3H7A, ZC3H7B, ZFYVE28, ZNF786, ZNRF3, ZPBP2, ZSCAN23, ZWINT

Column: pone.0343484.s004.xlsx-Sheet1-Unnamed_3
Genes (153): ABI2, ACAA1, ACO2, ACP2, ADAMTS12, ADCY5, AMD1, ANKRD42, ARFGAP2, ARHGAP15, ATL2, ATOSB, BCO1, BMPR2, BPIFB2, BPIFB6, BTBD7, CARF, CCDC59, CCDC90B, CCNG1, CDC40, CDH10, CDK12, CDK19, CDS2, CENPL, CHAF1A, CISD3, CMIP, COPA, CPE, CPM, CSTPP1, CTNNA1, CWC25, CXXC5, CYP20A1, DARS2, DCAF8, DCLK3, DDB2, DLEC1, DMXL2, DNAJC18, DYSF, ECSCR, EFCAB8, EZH2, FAM117B, FBXL20, FTO, GABRA2, GAN, GLDN, GOLGA4, GOLPH3, GSC, HHIP, HMMR, IBTK, ICA1L, ITGA9, LIMCH1, LMX1B, LRRFIP2, LRRTM2, MADD, MAFB, MAPRE1, MAT2B, MATR3, MDM2, MED1, METTL24, METTL25, MLC1, MLH1, MLLT6, MOV10L1, MPND, MTMR12, MVB12B, MYD88, MYO9A, MZB1, NAA35, NBEAL1, NCSTN, NEUROG1, NR1H3, NRG2, NUDCD2, NVL, OR2J1, OR2W1, OR6C76, OXSR1, PACSIN3, PAIP2, PANX1, PANX2, PCDHB1, PCF11, PCGF2, PCNA, PEX19, PGRMC2, PHF5A, PIGO, PIP4K2B, PLCG2, PRKACB, PROB1, PSD2, PSMB3, RC3H1, REV3L, ROS1, RPF2, SAMD13, SERPINC1, SH3GL1, SIL1, SLC23A1, SLC4A8, SMIM33, SPATA24, STAP2, STING1, STOML2, SUN5, SYT10, TEF, TMEM230, TOB2, TRAF3IP2, TRANK1, TTLL7, TTLL8, UBE2D2, UBXN6, UNC13B, URB2, USH2A, VGLL2, WASF1, WDR12, ZBTB37, ZC3H7B, ZFR, ZNF638, ZNF648

Column: pone.0343484.s005.xlsx-Sheet1-Unnamed_3
Genes (247): ABCE1, ADAM19, ADGRV1, AGBL3, AGMO, AHCY, ALDH1A3, ALK, AMD1, AMTN, ANAPC10, ARHGAP12, ASIP, ASNS, ASPG, ATP2B2, B3GLCT, BAALC, BIN2, BMP3, BNIP3, BRINP3, C1GALT1, CALD1, CAMP, CAMTA2, CCT7, CD84, CDC42EP3, CDCP1, CDK19, CELA1, CHMP4C, CLCA4, CLEC4A, CLEC4D, CLEC4E, CLEC6A, CNIH4, CNOT2, CNTNAP3, CRTAC1, CSGALNACT2, CSMD2, CSNK1G1, CXCL14, CYP19A1, DAZAP2, DBNDD1, DCLK1, DEF8, DLG2, DMAC1, DMXL2, DNAAF11, DNAJC25, DOP1A, DR1, DRC4, DZANK1, EFHD1, EGF, EGR4, EIF3M, ELMO1, ELOVL4, ENO3, ERBB4, ERGIC2, FAM204A, FAR2, FBXO41, FNBP1L, FRY, FUT4, FZD6, GALNT6, GCC2, GHRL, GIMAP4, GIMAP7, GLDN, GLIPR1, GNG10, GOLGA7B, GRID1, GSR, GTF2E2, GTF3C1, HIGD1A, HSPA4, IBTK, IL15, IL21R, IMPA1, INCA1, INPP5K, KAT14, KATNAL1, KATNIP, KBTBD6, KBTBD7, KCMF1, KCNH8, KCNQ3, KIF1C, KIF2B, KL, KRR1, KRT10, KRT12, KRT20, KRT25, KRT26, KRT27, KRT28, KRTAP11-1, KRTAP7-1, KRTAP8-1, LEMD3, LGALSL, LHFPL4, LMBRD1, LRRK1, MAP10, MARCHF3, MC1R, MEOX2, MPC1, MSR1, MSRB3, MTMR14, MTRF1, MYO1C, NAA11, NBEA, NECAP1, NEGR1, NEIL3, NKX2-6, NME6, NOS1AP, NOTO, NPHS2, NVL, ODF2L, OLIG2, OR11G2, OR11H6, OR11H7, OR2AG1, OR2AG2, OR5D18, OR6C75, OR6C76, OTUD4, OVOL2, PAH, PCLAF, PDE4D, PET117, PFN1, PITPNA, PIWIL4, PLCB1, PLCL2, PLXNA4, PLXNB1, PRADC1, PRDM5, PRKG1, PRKG2, PRKN, PTGR1, RAB3C, RALGAPA2, RET, RILP, RPS6KA2, SCARF1, SCEL, SCIMP, SEC13, SETD5, SGMS1, SGMS2, SH2D1B, SH3RF3, SHOC1, SLAIN1, SLAMF1, SLC10A5, SLC14A2, SLC28A3, SLC43A2, SLC44A5, SLC6A1, SLC6A11, SMAGP, SMIM18, SMOC2, SMYD5, SOX30, SOX6, SPAG7, SPATA46, SPINK6, SPIRE2, STAB2, STARD13, SUDS3, SULT1C2, SULT1C3, SULT1C4, SVIL, SYT9, TACR3, TBC1D30, TBC1D5, TCF25, TCF7L1, TDRD5, TDRD9, TEX36, TMEM158, TMEM232, TMEM42, TNR, TOX3, TRIM5, TRIP4, TUBB3, UBE3D, UBXN8, VEGFC, WDR26, WIF1, WT1, ZBTB16, ZDHHC3, ZFAND1, ZFP3, ZNF133, ZNF177, ZNF266, ZNF609, ZSCAN20

Column: pone.0343484.s006.xlsx-Sheet1-Unnamed_3
Genes (164): AATF, ACACA, ADAMTS12, AHCY, AMD1, ANAPC10, ANGPTL3, APCDD1L, ARHGAP9, ARID2, ASIP, ATG4C, ATP5F1E, B3GLCT, BTBD7, CAMTA2, CCT8, CDH10, CDH8, CDK19, CEP128, CHRNE, CNOT6, COPA, CRIM1, CSMD3, CTBS, CTNNA1, CTSZ, CWC27, CXXC5, CYP19A1, DCAF8, DCLK3, DCTN2, DDIT3, DDIT4L, DLG5, DMXL2, DNAJC18, DOCK7, DUSP14, DYNLRB1, ECSCR, ENO3, ERBIN, EZH2, FAAP20, FRY, FTO, GLDN, GLI1, GNAS, GNG5, GOLGA4, GON7, GP1BA, GPD2, GPR180, GRM7, HERC4, HFM1, INCA1, ITCH, KCNMA1, KIF1C, KIF5A, LEMD3, LHX1, LIX1, LMX1B, LPAR3, LRRFIP2, LRRTM2, LTBP1, LTN1, LYSET, MADD, MAP1LC3A, MARS1, MATR3, MBD6, MINK1, MORN1, MSRB3, MVB12B, MYBPC3, MYO9A, MZB1, NCSTN, NELFCD, OLFM1, OXSR1, PAH, PAIP2, PCDHAC2, PCDHB1, PEX19, PFN1, PIGU, PRDM5, PRELID3B, PRKACB, PRKCZ, PROB1, QRFPR, RAB22A, RASGRP1, REV3L, RIOK2, RNF167, ROS1, RPF1, RPF2, RPGRIP1L, RWDD2B, RXFP2, SAMD13, SCAF11, SIL1, SKI, SLC16A10, SLC23A1, SLC25A11, SLC39A13, SLC60A2, SMIM33, SOX6, SPAG7, SPATA1, SPATA24, SPATS2L, SPI1, SREK1IP1, SSX2IP, STING1, STMN4, STRN, SYNPO2, SYT10, TACR3, TADA2A, TARS1, TECRL, TGDS, TGFA, TMEM268, TNFSF15, TNIP3, TP53INP2, TRAF3IP2, TRANK1, TSLIG3B, TUBB1, UBE2D2, UBR7, UNC13B, USP16, VAPB, VGLL2, VIT, WIF1, ZFP3, ZNF638

Column: pone.0343484.s007.xlsx-Sheet1-Unnamed_3
Genes (247): ACO2, ACTA2, ADSS1, AGMAT, AKT1, ALDH8A1, ALG12, AMER2, AMN, ANKRD26, APBB2, APRT, ARL2BP, ATCAY, ATXN7L3, AUTS2, BAZ2B, BLK, CABIN1, CBFA2T3, CCL22, CD5, CD6, CDC42BPB, CDK10, CDK8, CDT1, CEP170B, CEP192, CEP83, CFAP99, CHCHD10, CHMP1A, CHMP4C, CHN2, CNTLN, CNTNAP4, COL4A4, COP1, CPNE5, CPNE7, CREB3L3, CRELD2, CSDC2, CSMD3, CTSD, CTU2, CX3CL1, CYBA, DAPK3, DCAF5, DDT, DERL3, DESI1, DNAJC10, DOCK10, DPEP1, DYRK4, EEF2, ELMO1, ENY2, F2RL2, FAM167A, FAM193A, FAS, FBH1, FBLIM1, FCN1, FGF6, FHAD1, FOCAD, GADL1, GALNS, GBE1, GPR158, GRN, GSR, GSTT1, GSTT2, GSTT4, GTF2E2, HACD4, HCRTR2, HDAC9, HSBP1, IFITM10, IFITM5, IL15RA, IL17REL, IL2RA, IL5, IMPG1, INPP4B, IQGAP2, IRF1, IRS1, ISLR, ISLR2, KCNS1, KDM4B, KIF26A, KIT, KL, KLHL17, KRT7, KRT80, KRT81, LAMA1, LDLRAD4, LHFPL6, LMO3, LRRC30, LRRFIP1, LY75, MACO1, MAP1B, MAP2K2, MAP2K5, MBNL1, MIF, MITF, MLPH, MMP11, MORC2, MRPS27, MTMR6, MTMR9, MVD, NAMPT, NAV3, NBAS, NLRP6, NMRK2, NOC2L, NR3C1, NUDCD1, NUP58, OLFM1, OR2J1, OR2J3, OR2W1, OR6C2, OSBP2, OSBPL1A, PALM2AKAP2, PCGF5, PEPD, PGGHG, PHF5A, PI3, PIAS4, PID1, PIEZO1, PIM3, PKHD1L1, PLA2R1, PLD4, PLEKHM2, PLLP, PLXNC1, PML, PMM1, POLR3H, PRLH, PRMT6, PRMT7, PRR15, RAB17, RAB44, RAD50, RAD51AP1, RET, RHBDD1, RNF166, RNF4, RPL13, RUNDC3A, SAMD11, SDS, SERPINI2, SH3GL2, SHLD1, SIRT6, SIVA1, SLC10A5, SLC11A2, SLC15A5, SLC24A3, SLC25A34, SLC25A39, SLC2A11, SLC30A8, SLC4A1, SLC5A9, SMARCB1, SMIM18, SMPD3, SNAI3, SNX10, SNX16, SPATA2L, SPATA33, SPATA6, SPEN, SPG7, SPINK6, STAMBPL1, STK4, STOML1, STRA6, SUCNR1, SYT8, TANC1, TBC1D30, THNSL1, TMEM50A, TMEM51, TMEM82, TMUB2, TNC, TNIP2, TOMM34, TOX2, TRAF3, TRAPPC2L, TSPAN9, TTLL8, UBTF, UHRF1, VPREB3, VPS9D1, WASF3, WDR49, WDSUB1, WFDC5, XPR1, ZBTB17, ZBTB42, ZBTB7A, ZC3H18, ZFAND1, ZFPM1, ZFR2, ZFYVE28, ZNF276, ZNF536, ZNF70

Column: pone.0343484.s008.xlsx-Sheet1-Unnamed_3
Genes (286): AAK1, ABHD10, ACADVL, ADAMTS12, ADGB, AGPS, AGXT, AHCTF1, AHCY, AIMP1, ANGPTL3, ANKRD42, APBB2, ARHGAP30, ARHGAP9, ARHGEF17, ARTN, ASGR1, ASGR2, ASPHD1, ATP11A, ATP6V0B, B4GALT2, BACE2, BEND4, BMERB1, CA6, CABIN1, CAMTA2, CAND2, CAPN5, CARMIL3, CASS4, CCBE1, CCDC24, CCDC90B, CCNF, CCNI2, CD276, CD79B, CDIPT, CDKN1A, CEMIP2, CHRNE, CLDN7, CNOT6, COL4A4, COL9A3, CPNE6, CROCC2, CTDNEP1, CTTN, DCAF11, DCTN2, DDIT3, DDT, DDX42, DEDD, DERL3, DHRS4, DIDO1, DLG4, DLK1, DNAH12, DNAJC25, DOCK10, DOCK7, DPH2, DRG1, DVL2, DYM, ECPAS, EFCAB12, EIF2AK4, EIF4ENIF1, ELP5, EMC9, ENO3, ENTR1, EPHX2, ETS2, EXOC6B, FAIM, FAM209A, FARSB, FCHSD2, FGF12, FGFR3, FIP1L1, FITM1, FLT4, FOXD2, FREM1, FTO, FTSJ3, GABARAP, GALNT13, GCNT7, GFPT1, GH1, GIMD1, GLI1, GNG10, GP1BA, GPR157, GPR179, GRIK2, GRIN3A, GRM7, GSTT1, GSTT2, GSTT4, H3-3A, HMGA2, HRCT1, IAPP, IDO2, IFT122, IL13, IL4, IL9R, IMMP2L, INCA1, INPP5E, INSYN1, IPO13, JARID2, JMJD4, KCNIP3, KCTD13, KCTD16, KIF1A, KIF1C, KIF5A, KLHDC9, LEMD3, LETM1, LMAN1, MAB21L4, MARS1, MAST2, MBD4, MBD6, MBNL1, MIF, MINK1, MKNK2, MNS1, MPG, MPV17L, MRAP2, MRGBP, MRNIP, MRPL45, MSRB3, MYH10, MYO16, MYO7A, NAGA, NDUFA6, NECTIN4, NEDD4, NEDD4L, NEIL3, NF1, NFU1, NIT1, NME8, NOTCH1, NPEPPS, NPRL3, NR3C1, NRL, NRXN1, NTSR1, OCIAD1, OGFR, P2RY2, P2RY6, PARM1, PAX1, PAX7, PCK2, PCSK5, PDE3A, PDX1, PFDN2, PFN1, PHETA2, PHF23, PHLDB2, PIK3CB, PIK3R3, PMPCA, PNLIP, PNLIPRP1, PNLIPRP2, PNPLA8, POLR3K, PPFIA1, PRKG1, PROM2, PSMC5, PSME1, PSME2, PTGR1, PTK2B, QKI, RAB44, RAD50, RALGAPA2, REC114, RET, RFX7, RHBDD1, RHBDF1, RNF130, RNF167, RNF31, RPGRIP1L, RPL32, RPS4Y1, RTF2, RUNX3, SBK1, SCFD2, SCN4A, SEC16A, SEMA5B, SEPTIN8, SEZ6L2, SFI1, SGMS1, SGPP2, SHANK2, SHOC1, SLC22A15, SLC25A11, SLC2A11, SLC2A4, SLC30A9, SLC6A9, SLCO1A2, SLCO4A1, SMARCB1, SMARCD2, SMDT1, SMYD3, SNAP47, SNAPC4, SNRNP25, SNX24, SOBP, SPAAR, SPAG7, SPATS2L, SQSTM1, SRP14, ST3GAL3, STMN4, STOX2, TARS1, TBC1D32, TBC1D9B, TBCK, TCFL5, TGFA, TMEM219, TNKS, TSTD1, TUBGCP3, UBAP1, UCHL1, UFC1, UNC79, USF1, USH2A, VSNL1, WASHC3, WBP2NL, WIF1, WWOX, YBX2, ZMYM4, ZNF354B, ZNF483

Column: pone.0343484.s009.xlsx-Sheet1-Unnamed_3
Genes (374): ABCB10, ABI1, ABLIM3, ACBD5, ACHE, ACSF3, ADAM33, ADGRA1, ADGRA3, ADGRV1, AFAP1L1, AK5, AKNA, ALG5, ALOX5, AMIGO2, AMPH, AMT, ANKRD11, ANKRD26, ANKS1A, ANO9, AOAH, APOA5, ARFGEF2, ARHGAP44, ARMC9, ARSB, ART1, ASCL2, ASMT, ATP5IF1, ATRN, B3GLCT, B4GALNT4, BHMT2, BRICD5, BSND, BTNL2, BTNL9, BTRC, BUD13, C1QTNF2, CA1, CA2, CA3, CASKIN1, CBFA2T3, CC2D2A, CCDC42, CD84, CDC16, CDK6, CDR2, CELF4, CHCHD10, CHMP4C, CHN2, CIMIP4, CLPTM1L, CNGA3, CNIH3, CNTLN, CNTNAP4, COP1, COPS3, COTL1, CPE, CPLANE1, CPNE7, CPT1A, CRACD, CSE1L, CSF2RA, CSF2RB, CTNNA1, CTSC, CYP27C1, CYP7A1, DAG1, DDR2, DEFB4A, DHCR24, DIRAS2, DKK4, DLG2, DMGDH, DMXL2, DNAAF11, DNAI7, DNAJC8, DOCK1, DPCD, DPEP1, DPYD, DYNC1I2, DYNC2I1, EBPL, EEF2K, ELAC2, ELOVL4, ENDOG, ENPP7, ERCC3, ESYT2, ETNPPL, EXOSC8, EYA3, FARSB, FBN2, FBXL5, FBXW4, FERMT1, FLCN, FOCAD, GABRG1, GABRG2, GADD45B, GAL, GFRA4, GMEB1, GRIK1, GRIP1, GRPEL2, GSX2, GTF2IRD1, H4C3, HACD4, HCRTR2, HDAC9, HK2, HMGCS2, HRAS, HSPA12B, HSPA13, HTR2B, IFITM1, IFITM3, IGF2, IGF2BP2, IGF2R, IGSF9B, IKBKB, IMMP2L, INPP4A, INPP4B, INS, IRAG2, ISL2, ITPK1, IWS1, IZUMO1R, KCNB1, KCNU1, KCTD3, KHDRBS1, KLHL2, KLHL36, KLRC1, KLRF1, KPNA3, KPNA6, KYAT1, LIPH, LMNB2, LNPK, LRP5, LRRC56, LRRC7, LRRC8A, LSM7, LSP1, MACROH2A1, MAP3K2, MAPKAPK5, MARCHF8, MASTL, MCC, MDFIC2, MEAK7, METTL9, MFSD6L, MGAM, MITF, MKKS, MLLT3, MLST8, MMP11, MPRIP, MPST, MRPL23, MSMO1, MYL12A, MYL12B, NCAPG2, NGF, NHERF2, NICN1, NIPBL, NOTCH2, NRCAM, NTHL1, NUP133, NUP98, NXPE4, ODR4, OR10H1, OR10H4, OR13A1, OR2J1, OR2V1, OR2W1, OR52N1, OR52N2, OR52N5, OR6C75, OR6C76, ORM1, OSTC, OTOGL, P2RX3, PARM1, PAX3, PCED1B, PDC, PDGFRA, PDZRN4, PEPD, PGBD2, PGP, PHF20L1, PIK3R6, PKP3, PLD6, POLB, POLE4, POLL, POLR3E, PPP6R3, PRG3, PRKACB, PRKG1, PROC, PRR15, PRR33, PRSS1, PRSS12, PRSS58, PSMD1, PTAFR, PTDSS2, PTPN3, PTTG1, RAB11FIP2, RAB26, RAB42, RASA3, RCC1, REG4, REXO2, RHOA, RNF121, RNF169, RNH1, RPL13, RPL34, SAMD13, SAMSN1, SEMA5A, SENP2, SESN2, SGPP2, SH3BP5L, SH3GL2, SIGIRR, SIGLEC1, SIL1, SIRPB1, SLAMF1, SLAMF6, SLC11A2, SLC12A9, SLC25A12, SLC25A33, SLC30A8, SLC43A3, SLC5A4, SLC6A18, SLC6A19, SLC6A3, SLU7, SLX4IP, SMARCB1, SMOC2, SNX10, SNX16, SPATA19, SPCS2, SPG7, SPOUT1, SPPL2B, SRRT, STAU1, SUN3, SUPT20H, TACC1, TACR1, TAF12, TBC1D13, TCAIM, TCP11, TCTA, TEAD1, TERT, TESMIN, TG, TGIF1, TH, THRB, TIMM13, TLL1, TMEM116, TMEM201, TMEM41A, TMEM61, TMEM71, TMPRSS9, TNIP3, TNNT3, TRAF7, TRIB2, TRIM27, TRIP6, TRNAU1AP, TSC2, TSPAN32, TST, TTLL7, TXLNA, UAP1, UBXN2B, UFSP1, UNC13B, URB2, USH2A, USP33, VANGL2, VAV3, VDAC3, VEGFC, VIPR2, VIRMA, VPREB3, WHRN, XBP1, XRRA1, YME1L1, ZBED8, ZER1, ZFAND4, ZKSCAN7, ZNF197, ZNF311, ZNF35, ZNF445, ZNF598, ZNF660, ZNF672, ZNF692, ZNF70, ZNFX1, ZNRF3, ZPR1, ZZZ3

Column: pone.0343484.s010.xlsx-Sheet1-Unnamed_3
Genes (221): ABCB10, ABI2, ABLIM3, ADAMTS12, ADGB, AFAP1L1, AK3, ALG5, ANAPC2, ANKS4B, AQP7, ARL8A, ARMC1, ARRDC1, ARSG, ARSI, ART3, ATL2, ATM, ATP5IF1, B4GALT1, BIRC6, BLMH, BMPR2, CACNA1B, CACUL1, CAMK2A, CARF, CDC37L1, CDYL, CIMIP2A, CLK1, CPE, CPLX3, CRIP3, CRYM, CSK, CTNNA1, CUL5, CUL9, CYP20A1, CYSRT1, DDR2, DEF6, DLG2, DMXL2, DNAI7, DNAJA1, DNAJC8, DNPH1, DPH7, DUOX1, DUOX2, DUOXA1, DUOXA2, DYSF, EHMT1, ENTPD8, EXD3, EXOSC8, FAM219B, FARS2, FBXL7, FBXO38, FBXO4, FBXO43, FSTL1, FYN, GABRA2, GLDN, GLIS1, GMDS, GOLPH3, GPR37L1, GRM4, GRPEL2, GSC, H2AC25, H2BC26, H3-4, HDAC2, HDAC9, HHIP, HMGA1, HTR4, HYCC2, IL15, IL7, INPP4B, IRAG2, IRAK3, IRX5, KDM8, KIAA2012, KLHL2, KLRG1, LLPH, LMAN1L, LRRC26, LRRC58, LYRM4, M6PR, MACROH2A1, MATR3, MDFIC, MITF, MMP7, MPI, MRC1, MRPL41, MTFR1, NBEAL1, NDOR1, NELFB, NFX1, NIF3L1, NLN, NLRC4, NOTCH2, NOXA1, NSMF, NUP133, NUP54, OR2J1, OR2J3, OR2W1, ORC2, OXCT1, PAH, PDZRN4, PHC1, PKDCC, PLCG2, PLPP6, PLPPR4, PNPLA7, POLR2K, PPIL3, PPP1R3G, PRICKLE2, PRKACB, PRSS12, PTGFR, PTPN7, PTPRT, RAB3IP, RBFOX1, RGS22, RGS7, RIMOC1, RNF187, RNF19A, RNF208, RNF224, ROS1, RPP40, RSPO3, SAMD13, SCAMP2, SCARB2, SCUBE3, SESN2, SGPP2, SHF, SIL1, SLC16A9, SLC22A7, SLC30A6, SLC34A3, SLC39A12, SMIM29, SMU1, SNAI2, SORD, SPAG1, SPATA6L, SRD5A2, SREK1, SSNA1, STK3, STPG3, SUGCT, SUMO1, SUPT20H, TEX15, TM4SF4, TMBIM4, TMEM18, TMEM203, TMEM210, TMIGD1, TNIP3, TNKS, TOR4A, TOX2, TPRN, TRAPPC9, TRIB2, TRIM27, TRPM6, TSPAN8, TTBK1, TTC27, TUBB4B, UAP1, ULK3, USH2A, VEGFC, VSTM2A, WDR12, WDR17, WIPI1, XBP1, YIPF4, ZC2HC1A, ZMYND19, ZNF205, ZNF213, ZNF311, ZNF638, ZNF76

Column: pone.0343484.s011.xlsx-Sheet1-Unnamed_3
Genes (372): ACAD9, ACHE, ACSF3, ACTL9, ACTR1A, ADAM12, ADGRA1, ADSS1, AEN, AFAP1, ALG11, ALOX5, AMPH, ANKRD11, ANO9, APOA5, APTX, AQP3, AQP7, ARFIP1, ARHGAP44, ARL6IP1, ARMC9, ARSB, ART1, ASCL2, ASMT, ATP5IF1, B3GLCT, B4GALNT4, B4GALT1, BHMT2, BMF, BNIPL, BRICD5, BTNL2, BTNL9, BUB1B, BUD13, BZW1, CASKIN1, CBFA2T3, CCDC166, CD84, CDC14A, CDC16, CDC7, CDH15, CDH6, CDK10, CDPF1, CDR2, CEP128, CFAP92, CHCHD10, CHMP1A, CHMP4C, CIMAP2, CLK1, CLPB, CLYBL, CNBP, CNOT3, CNTNAP3, COPS3, CPLANE1, CPNE7, CSF2RA, CSGALNACT2, CTSD, CUX1, CWC27, DBT, DCDC1, DDR2, DEFB4A, DET1, DHCR24, DKK4, DLG2, DMGDH, DNAAF11, DNAH8, DNAJA1, DNAJC10, DNAJC8, DPEP1, DUSP18, DYNC2I1, EEF2K, EFCC1, EIF2AK4, ELAC2, ENDOG, ENPP7, EPPK1, ETNPPL, EYA3, FAM20C, FANK1, FBN2, FDFT1, FERMT1, FLCN, FOLR1, FOLR2, FRY, GABPB2, GALNT5, GATA4, GFUS, GINS1, GMEB1, GNG2, GP9, GPX5, GTF2IRD1, GTSE1, GULP1, H4C3, HFM1, HK1, HK2, HKDC1, HPCAL4, HRAS, HTR2B, IFITM1, IFITM10, IFITM3, IGF2, IGF2BP2, IGSF11, IGSF9B, IKBKB, IMMP2L, IMPA1, INPPL1, INS, INTS1, IQANK1, IQCJ, ISG20, ISY1, ITGA4, ITPKB, IZUMO1R, JAKMIP1, KALRN, KHDRBS1, KIT, KLRC1, KPNA6, KRT10, KRT24, KRT25, KRT26, KRT27, KRT28, KYAT1, LEMD3, LENG1, LIPH, LRRC56, LRRC7, LRRC8A, LSP1, LYSMD1, LYZL1, MAFK, MAPK15, MAPKAPK5, MARCHF8, MBOAT7, METTL9, MLLT11, MLST8, MMP11, MPC1, MPRIP, MRPL23, MYCT1, NDUFA3, NEIL2, NEK5, NELL2, NFX1, NGF, NHERF2, NIF3L1, NIPBL, NOL4, NOL6, NOX4, NPR3, NRBP2, NRXN1, NTHL1, NUP98, OR10H1, OR10H4, OR13A1, OR2V1, OR2Z1, OR52K1, OR52M1, OR52N1, OR52N2, OR52N5, OR6C75, OR6C76, OSBP2, OSCAR, P2RX3, PCDH15, PDE1A, PGBD1, PGBD2, PGP, PHF20L1, PHOX2A, PIP5K1A, PKP3, PLD6, POLB, POLE4, POLR3E, PPARA, PPIE, PPIL3, PPP1R14C, PRG3, PRKACB, PRPF31, PRR33, PRUNE1, PSMD1, PSMG3, PTAFR, PTDSS2, PUF60, RAB11FIP2, RAB26, RAB42, RAB43, RAET1G, RASA3, RCC1, RET, RNF121, RNH1, RPL13, RPS15A, RPS6KA2, RPS9, RTCA, RYR2, SACK1H, SAFB2, SCNM1, SCRIB, SEMA5A, SEMA6C, SENP2, SEPTIN9, SESN2, SFT2D1, SGCD, SH2B2, SH3BP5L, SIGIRR, SIL1, SIRPB1, SLAMF1, SLC10A2, SLC10A5, SLC12A9, SLC20A2, SLC22A31, SLC35E4, SLC43A3, SLC5A4, SMARCB1, SMG1, SMIM19, SMU1, SPATA19, SPATA2L, SPATA33, SPATS2L, SPG7, SPINK7, SPINK9, SPOUT1, SREK1IP1, SRGAP2, SRP14, SRRT, STEAP3, STMN4, SUB1, SUCNR1, SUFU, SUN3, SUPV3L1, SYT8, TACR1, TACR3, TAF12, TARM1, TBC1D13, TFPT, TH, THRB, TIPE2, TLL1, TMC4, TMEM116, TMEM132D, TMEM179, TMEM184A, TMEM41A, TMEM71, TMOD4, TNNI2, TNNT3, TRAF7, TRHDE, TRIO, TRIP6, TRMU, TRNAU1AP, TRPM3, TSC2, TSEN34, TSPAN32, TTC22, TTC38, TTC7B, TTLL7, TXLNA, UAP1, UBE2R2, UFSP1, UNC13B, UNC79, VDAC3, VEGFC, VIPR2, VPREB3, VPS26A, VPS72, VPS9D1, WIF1, ZER1, ZFAND1, ZFAND4, ZIC1, ZIC2, ZIC4, ZIC5, ZNF276, ZNF598, ZNF623, ZNF672, ZNF692, ZNF70, ZNRF4, ZPR1, ZSCAN12, ZSCAN23, ZSCAN31

Column: pone.0343484.s012.xlsx-Sheet1-Unnamed_3
Genes (259): ABCB10, ABI2, ABLIM3, ABTB1, ACAA1, ACOX3, ACSS2, ADAMTS6, AFF1, AGPAT4, ANAPC2, AP5M1, APBA1, APBB2, APCDD1L, APTX, AQP3, AQP7, ARHGAP15, ARHGEF40, ARSG, ATG4C, BCAR3, BNC2, BTBD7, BZW1, C8G, CACNA1B, CACUL1, CAMKK1, CAMKMT, CARF, CASKIN2, CCDC190, CDC7, CDH8, CDK13, CENPK, CERT1, CIMIP2A, CLIC3, CLK1, CMIP, CNDP2, COL10A1, COL5A1, COPA, CPNE5, CRIM1, CTLA4, CWC27, CYB5A, CYP20A1, CYSRT1, DCAF8, DCTN6, DIPK1C, DLEC1, DLG2, DMXL2, DNAI7, DNAJA1, DPP7, DPY30, DROSHA, DTWD1, DYNLRB1, EDF1, EFCAB8, ENTPD2, ENTPD8, ERBIN, EXD3, EXOC2, EXOC5, FAM117B, FAM227B, FBXO15, FBXW5, FCHSD2, FCN1, FGF7, FTO, FUT7, GDF6, GGT7, GLIPR1, GMDS, GON7, GPR85, GRIK2, GRIN1, GRSF1, GSC, GSS, HCN4, HFM1, HMCN1, HMGCR, HYCC2, ICA1L, IL27RA, ILRUN, IRAG2, IRF4, KCNB1, KCNG2, KCNQ3, KCTD18, KIAA2012, KRR1, KRT75, KRT82, KRT83, KRT84, KRT85, KRT86, LCN12, LLGL2, LPAR3, LRRC26, LYSET, MAFB, MAN1B1, MAP1LC3A, MAP3K4, MAPK10, MAPRE1, MAST4, MBOAT4, MCM2, MEMO1, MGLL, MISP3, MPLKIP, MTRF1L, MYD88, MYH7B, NBEAL1, NCBP3, NCOA2, NCOA6, NCSTN, NDNF, NDOR1, NDUFAF6, NEIL3, NELFB, NEO1, NFX1, NIF3L1, NOL6, NOXA1, NPDC1, NRARP, NRG4, NSMF, NT5DC1, NUP133, OLFM1, OR5AU1, ORC2, OXSR1, P2RX1, PACSIN1, PAH, PALM3, PAXX, PDE4B, PDP1, PEX19, PHF20L1, PIGU, PLPPR4, PNPLA7, PODXL2, PPHLN1, PPIL3, PPP2R2C, PPWD1, PRICKLE1, PRKACA, PRKG1, PTGDS, PTGIS, PTK2B, PURG, RAB22A, RBPMS, RFX1, RGS17, RLN3, RNF130, RNF208, RNF224, ROS1, RPGRIP1L, RUFY3, RUNX3, SAPCD2, SERPINI2, SGO2, SHISAL2B, SLC34A3, SLC66A2, SMARCA2, SMC5, SMU1, SOX6, SPAST, SPATS2L, SPDEF, SRD5A2, SREK1IP1, SSNA1, SSX2IP, STAC, STPG3, SUGCT, SUMO1, SUN5, TG, TIMM21, TMEM135, TMEM203, TMEM210, TMEM253, TMEM266, TMEM94, TNIP3, TOR4A, TP53INP2, TPRN, TRAF2, TRIM23, TRMT44, TSEN54, TSPYL4, TTLL7, TUBB4B, UAP1L1, UBE2R2, UBR7, USH2A, UTRN, VANGL2, VAPB, VEGFC, VGLL2, VIP, WDR26, WDR49, WFS1, WIF1, WIPI1, WRN, ZFAND3, ZNF219, ZNF438
